Gene lists read by software from the paper's tables and supplementary files (Rummagene). Names were converted to human gene symbols, whatever the organism studied; row order is not kept.

Genes (7): CAMKV CRTC2 ESR1 FOXP2 JADE2 NOL4L ZFTRAF1
Column: v1.xml-Table_1-Nearest_Genes

Genes (22): AFF3 CREB3L4 CRTC2 DENND4B EFNA5 ESR1 FOXP2 GATAD2B GPT HCN1 HYAL3 JADE2 MON1A MST1R NOL4L PPP1R16A RBM5 RBM6 RECQL4 RNF123 SLC39A1 ZFTRAF1
Column: v1.xml-Table_2-Gene

Paper: PMC5695684
